Gene lists read by software from the paper's tables and supplementary files (Rummagene). Names were converted to human gene symbols, whatever the organism studied; row order is not kept.

Genes (8): AURKB, BUD31, CDK1, CDK9, MAP3K13, SF3B1, TNFRSF10B, U2AF1
Column: v1.xml-Table_4-Genes

Paper: PMC5152767
